Gene lists read by software from the paper's tables and supplementary files (Rummagene). Names were converted to human gene symbols, whatever the organism studied; row order is not kept.

Genes (9): CXCL8, DUSP1, GADD45B, H3-3A, IL1B, OAZ1, RGS2, S100P, SAT1
Column: v1.xml-Table_4_1-Gene_symbol

Paper: PMC3171800
